Paper: PMC12661990
Source: Rummagene, which extracts columns of genes from supplementary tables. Genes are given as human symbols even where the study used another organism, and not in the table's order.

Column: mmc1.pdf-0-C4BPB
Genes (8): CBLN4, UROD, SPAG1, NHLRC3, TPSD1, NTRK3, CTSF, CFHR5

Column: mmc1.pdf-1-GSTM1
Genes (10): CBLN4, CFHR5, CTSF, UROD, SNX8, GSTM4, NTRK3, PLXND1, GSTM3, SPON2

Column: mmc2.xlsx-Table_S1-Table_S1_The_positive_genetic_variations_of_eQTLs_utilized_in_the_discovery_phase
Genes (896): SMTNL1, RPP21, CDK2AP2, LASP1NB, CXXC5, MTG2, TRIM26, KLHL5, CORO7, GSTM4, MLF2, GCDH, RHOT1, PIGM, TARS3, ABTB3, RBPMS, IGHMBP2, YBX3, HDGFL2, ANKRD40, TASOR, SLC27A2, C1orf54, KATNAL2, RCOR1, ITGAM, RABAC1, BCKDHA, PHLDA2, SIRT1, SPESP1, HSPA4, UCHL3, EDAR, SAMD3, MACO1, PCNA, NFU1, ZNF230, PHOSPHO1, SLC4A2, UNK, PRXL2A, ASCL2, TMOD1, SMIM14, FAM111B, GRPEL1, GPX4, CNTLN, LRRC7, YIPF4, ILKAP, CRYM, TRIM65, KDM2B, HGS, LARS2, KLB, STRADA, RORA, RBM22, PHLDA1, WARS1, NUDT1, PTPN4, SCNN1A, TSPEAR, PHAX, GOLGA8H, PAFAH2, DNAJC18, ZNF626, IQCE, LRBA, HSCB, RSPH3, BBC3, DNTTIP1, PLOD2, HSF2, GLYATL2, ZNF436, SYMPK, ATF4, BICD1, RREB1, PDS5A, IPMK, PGCKA1, KLHDC7B, STAU1, ENKUR, DNAI2, CTDSP1, CDC42, FFAR4, BLOC1S1, BACH2, FUCA1, PIGN, SUB1, MCM3AP, PAQR6, SMPD4, MXD1, NAP1L4, ZNF101, PSMC5, SOX15, ZNF324, SPAG1, ISYNA1, CLINT1, OLAH, SESN3, TOM1L2, GPLD1, IDUA, AP5Z1, COPA, SLC43A3, PCYOX1, SGSM1, POLDIP3, YIPF5, SERPINF2, HEXD, SCAI, HIVEP2, DCUN1D2, ABCA7, CHD1L, MFN2, IRAK2, PLIN1, DXO, AGAP3, DRC9, MLH1, DDX47, ZFP69B, SGSM3, EPS15L1, WDR36, CHTOP, CDK5RAP1, EMB, RFX3, TUBD1, SNX8, SACK1H, SMIM26, EIF2AK3, GRIN3B, PHF2, AKAP12, SV2A, MEN1, PIK3C2A, SELENBP1, SEC23B, C19orf44, CD81, LRRK2, SMARCD2, GLIPR1L2, SQLE, TGS1, SLC35D2, ABCB8, GORASP2, MLLT3, ORC4, SMG9, MAP1A, APPL2, SIK2, SEMA4D, CHORDC1, ARHGAP5, FBN1, NCAPD3, RRP1B, STMN1, PLEKHJ1, PDPR, ZSWIM1, SLC14A1, POLDIP2, ADAM11, UGP2, NRAS, ABCB1, SPATA1, S100PBP, CASP10, PICALM, SLC13A4, ATAD1, SLC23A3, SERHL2, MARS1, NTPCR, TNIP1, MPDU1, AKAP11, KATNIP, CGREF1, NOS1AP, SPP1, INO80C, SDCBP, FAM110C, UST, GSTM2, ARHGAP11A, PHB1, LFNG, ZNF785, ITGAX, NDUFAF6, ZNF394, ADD3, ZNF367, DBF4B, DLG5, H2BC5, RAB11FIP4, TESC, CDC14A, LTO1, CHEK2, LRRC42, KIN, TOR1A, MYO9A, HOXA1, ZDHHC18, CIMAP1B, GOLGA8A, LAMC1, MPND, TRIB2, VPS37C, CNR2, CNN2, R3HDM1, EPHB3, KMO, PHLPP1, SLC22A23, GNL2, MCEE, SUCNR1, GLMP, SETDB2, TECPR1, LRRC45, ATG9B, CREM, GUSB, EIF2AK1, SH3YL1, TIFA, NAA20, TPD52L1, SRI, MNT, PTPRN2, HYCC2, C11orf58, ZNF681, NIT2, FAM153A, DNM2, ZNF18, DPH2, NKX3-1, SNRPA, NCF4, NAV3, CTSH, LMO4, DENND1A, SMARCAD1, HOXA3, SLC25A37, ATMIN, TCF25, HLA-DMB, TNS1, SFRP1, C6orf89, APBB1IP, SMG5, APRT, FST, NR1D1, COX5A, GRK7, GRK6, TOR2A, PRDM11, TBK1, ARRDC4, LEMD3, TEDDM1, ZSWIM5, FAM219B, NRROS, FEZ2, RPS6KB1, NSG1, LRRC37B, PEDS1, ALAD, PLCB2, ZNF784, RASA4B, CDC42SE1, GJA3, CHEK1, ZNF639, RASSF2, SEMA6C, FBLL1, CXCR2, ITM2B, ZNF169, BOLA1, FAM32A, ZNF430, MPPED2, GPBAR1, CCDC50, ANKRD17, ZNF320, ARHGAP27, USP8, PIK3R5, SENP3, MAX, GPM6A, KLF9, EEF1A2, PARP8, GFM2, OPN1SW, DPYSL4, FAM227B, XBP1, HERC3, UFL1, SLC12A2, CPAMD8, ZNF283, PHF13, ACKR1, RPS8, ECM1, GCK, TGFA, EEF1AKMT2, HDAC3, ELL, TIPRL, NEK10, NUDCD3, SNX33, POMGNT1, NOTCH1, TBC1D1, CNPPD1, LINGO2, AK2, SLC43A2, ELF1, ITGA7, MRPL41, GSTM1, ARRDC3, MYCBP2, SREBF1, ZNF483, SPINT1, FASN, ARMC6, TLCD5, SCRIB, KCNN4, P2RX7, SOWAHC, C4BPB, ADCY4, SYCP2L, NUP54, KCTD15, MTFP1, MOCOS, SLC7A8, TRIM44, ACSL5, HIGD2A, CLDN4, ZFP90, THBS3, ATP6V1G2, TASOR2, TARBP1, PTX3, CD248, KAZN, SAAL1, FRA10AC1, MAN2C1, BLOC1S6, MAD1L1, CALHM1, TAC4, ST8SIA1, ZNF574, DNMT1, WAPL, IL7R, C3orf18, EVI5L, CD320, MS4A14, OTX1, POLE, ZMIZ2, KCTD7, CAB39L, GIMAP6, AMDHD2, RPS7, FOCAD, APH1B, KIF3B, FBXO25, TUNAR, SH3GLB1, MDM2, HOXA9, DCAF8, PTPRN, CARD6, CBX7, RECQL5, TMIE, NARF, N4BP2L1, ZNF316, TMF1, PITPNM1, PICK1, NCOA7, LIMD2, ARHGEF10, AMMECR1L, MS4A7, NFIL3, ZNF124, CD164, PLEKHM1, GATM, RHOBTB1, AMZ2, FAM50B, TAMM41, SHANK1, ARPC2, SYDE2, TMPRSS3, PNPLA2, TRUB1, ANKRD18A, TTYH2, ILF3, LGALS1, RAD51AP1, MARCHF3, SRRD, CRY1, POLL, MUS81, CCDC117, CCDC152, CBX6, PABPC4, TRPC3, RBM45, DBNDD1, UQCR10, TAF10, ICE2, RPLP2, SNRPB2, UBE2H, HTR3B, PPM1K, GGA1, DPP3, KCNQ4, ATP5MC2, DDX50, LAMTOR5, PAFAH1B2, DOK3, FAM53B, GPR108, GLRX, IL21R, MRM2, RBBP9, POLR2D, SLC35E3, ELOA, MTRF1, PTPRA, ST3GAL1, YARS1, LHX4, AP1M1, UNC119B, SHB, DEDD2, TPSD1, OGFOD1, MLEC, CEACAM4, CCDC61, AFF4, LRRK1, DNASE2, RETREG2, ZBTB38, CTSW, PYHIN1, BRAT1, TNFRSF11A, RASGRP1, BCL7B, INTS15, EIF2B3, DHX8, ATP6V1A, NBPF3, OAS3, STT3A, NHLRC3, A4GALT, CENPO, PDE2A, DOK4, EIF3J, WNT11, WWP2, SPPL2A, SLAMF1, AAMP, HLA-DOB, ABHD11, HNRNPAB, GNB5, SELENOS, LIAS, ODAD3, PROSER1, ZNF780B, LIMK2, NELFA, CXCL9, PPFIBP1, ZNF75A, POFUT2, HLX, PIF1, FLYWCH2, ETHE1, STMN3, CXCR1, PPP1CA, TTC28, RABGEF1, ZFYVE9, NELL2, MBOAT1, STOM, AP5S1, ATP6V1D, TMUB1, ATXN1L, NUP210, DENND4C, PPME1, TENT5C, LYNX1, ARL16, CTSK, C11orf21, GLIPR1L1, SMPDL3A, CA6, WASF1, NIBAN1, ZNF100, UBXN6, MTHFD2L, ATP5F1C, KHK, RBM15, GMFG, CERS3, PMS2, GLB1, MPI, CCDC74A, CADM2, SPATA24, LGALS4, NUAK2, ZNF862, KCNJ11, CPT1C, MFHAS1, FHIP1A, TSPAN32, MPC2, C12orf43, ACP1, RSRP1, MSANTD3, SLC6A20, TAF7, RASSF6, TLR4, DGUOK, SLC16A3, TMEM50A, EVI2A, SNAPIN, DRC5, TAPT1, ANXA2, EDN1, FLI1, NFE2L2, RPIA, FGD6, PCMTD1, HOXA5, METTL27, MIIP, CISD2, MLC1, DNLZ, UGT8, TMEM214, CCNA2, ARL4D, SIVA1, VIL1, GIMAP7, PPP6C, SOCS6, FAM114A1, ATF5, RUMY2, KIF16B, SLC35E1, PXMP4, NUP205, LMBRD2, SLBP, TRIOBP, CATSPERB, GLCE, STPG1, EIF4EBP2, CILP, B9D2, RARS1, MVK, GPR27, ADCY3, KLHL22, JAKMIP3, POLR1D, ALDH7A1, SPATA32, YPEL1, TPSB2, HELB, EID1, ASB14, LSM14A, NSMCE2, HADHB, OAS1, SYN3, THBS2, CYP2U1, TRAM1, PVR, SUSD3, CRIM1, RASAL3, TRIM47, DGKQ, PATZ1, PIWIL4, NF1, TMBIM1, VMP1, NR2C1, NMT1, LRFN1, SRGAP2C, SFI1, L3MBTL3, SLC22A5, PELI3, ACAD9, ZNF550, CISD1, ZDHHC6, DAP3, FAM177B, MS4A1, RETREG3, SETBP1, GSTM3, BAX, ARPC5L, LSS, LRRC61, ZNF343, SLC16A7, YWHAH, CTSF, C5orf63, MVB12B, CPT2, IARS2, BNIP3, ADAMTS8, ARHGEF19, MC1R, PANK3, ZNF415, PDXP, TSPAN4, HLA-A, PSMG2, GUCD1, SLFNL1, MAPRE3, HOXA2, SMIM24, SKAP2, SMIM5, ADGRF3, RARA, ITGB3, GAPVD1, TMA7B, GLIPR1, PLXND1, DMAC2, WSCD1, YEATS2, BMP8A, DPYSL2, FKRP, GALE, CCDC57, MRPS31, DBN1, DAGLB, FANCF, FAM174A, ST6GAL1, GID4, ZRANB3, INKA2, PMF1, ALOX15B, ANXA9, ADAMTSL4, TADA2B, TMEM200A, PARVA, ABI3BP, ZNF385D, GPX3, EFR3B, ZNF627, CSRP1, SHMT1, ACOXL, VASH2, BRI3BP, SMIM43, ALG1L2, RAB15, ZRANB1, SNUPN, ANO5, KRTCAP3, CCDC66, S100A1, SATB2, DYM, RLN1, ALDH5A1, BAZ2B, ARV1, ZC3H11A, NPLOC4, KRIT1, CRABP2, LIMD1, TMEM134, ABCC3, ACP5, CLEC18A, SGMS2, ETV2, HSF2BP, PPP3CC, SELENOP, SLC29A2, PIDD1, S100A13, SLC4A8, PPFIBP2, PRPF31, MAFF, TBC1D10C, CD28, ADM5, WDR5, CDKL1, HELZ2, ACTR1A, CTDP1, AMFR, CCT2, TGM3, SMARCA2, CEACAM6, FTL, FAM220A, TFF3, WDR18, TMEM79, NOAZFP, PAIP1, RPS19, MZT2A, C2CD3, FAM234B, PDLIM5, RUNDC3B, ZNF404, MAP4K5, FCHO2, ENGASE, CPNE7, KCTD21, ZNF608, SLC2A1, GLUL, SPON2, CAPS2, FARSA, DMRTC2, AKAP9, SLC66A3, GNAT2, HILPDA, IPO8, PLIN4, OGFOD3, MBD5, LPAR2, KIF1B, ZNF467, SLC66A2, ADSS2, NAA16, RIN3, PKIB
